Gene lists read by software from the paper's tables and supplementary files (Rummagene). Names were converted to human gene symbols, whatever the organism studied; row order is not kept.

Genes (21): BBC3, EI24, MYC, ACTA2, GADD45A, PPM1D, CD70, PLK3, PCNA, CCNB1, PLK2, MMP9, ATF3, BIRC5, CCNG1, MDC1, HUS1, DDB2, TNFRSF10B, BAX, FDXR
Column: 1471-2105-15-S7-S5.nxml--Gene_Symbol
Caption: Using SAM, significant genes were identified for the GSE1977 and GSE**2**  A list of 21 genes commonly identified in both microarray datasets using Significant Analysis of MicroarraysACTA2ATF3BAXBBC3CCNG1CD70DDB2EI24FDXRGADD45AMMP9PCNAPLK2PLK3PPM1DTNFRSF10BBIRC5CCNB1HUS1MDC1MYC

Paper: PMC4110733
